Paper: PMC11749484 (part 4 of 4)
Source: Rummagene, which extracts columns of genes from supplementary tables. Genes are given as human symbols even where the study used another organism, and not in the table's order.

Column: lnae036_suppl_supplementary_tables_s4.xlsx-WGCNA-Table_S4_WGCNA_modules_of_hub_genes_and_their_directly_interacting_genes
Genes (30): DPP4, SST, ENTPD3, RGS9BP, PDE6A, CYP2C9, GMPR, ATP12A, PLA2G4F, ATP6V0E2, FXYD4, GAST, CNGA1, PLA2G2A, ALPL, PTGS2, C3, AOX1, NR4A2, RBP4, TRPM6, XDH, PLA2G4D, ENPP3, ABCC3, CYP3A5, SOX9, GJA1, PENK, BIRC3

Column: lnae036_suppl_supplementary_tables_s7.xlsx-Correlation-Unnamed_1
Genes (10): CYP3A5, SST, CYP2C9, PTGS2, ATP12A, ENTPD3, C3, GMPR, ENPP3, PDE6A

Column: lnae036_suppl_supplementary_tables_s8.docx-0-Gene_Symbol
Genes (10): PTGS2, CDH1, ENTPD3, ENPP3, GAPDH, CDH2, IL1B, TNF, VIM, SST
